Paper: PMC12279144
Source: Rummagene, which extracts columns of genes from supplementary tables. Genes are given as human symbols even where the study used another organism, and not in the table's order.

Column: pgen.1011776.s006.csv--To
Genes (7): FADS1, FADS2, HLA-DQA1, HLA-DRB1, HLA-DRB5, LY6G5C, MYRF
